Paper: PMC6905442
Source: Rummagene, which extracts columns of genes from supplementary tables. Genes are given as human symbols even where the study used another organism, and not in the table's order.

Column: 1415-4757-GMB-42-3-2018-0169.nxml--Gene_symbol
Caption: al. (2012) in 7 “high”, 35 “moderate”, 54 “low impact” and 6,651 as modifiers (**Table 2**)  SNPs, short INDELs, and structural variants detected in the 21 fitness-related genes examined in this studyESR1VPS13ANR6A1FSHBEIF2AK3AZGP1PLAG1IL12RB2FUT1GNRHRLCORLAHRPPP1R1BSTAB1GPR149CLDN1RBP4JMJD1CDCAF17PRLRTAS2R40TOTAL
Genes (21): AHR AZGP1 CLDN1 DCAF17 EIF2AK3 ESR1 FSHB FUT1 GNRHR GPR149 IL12RB2 JMJD1C LCORL NR6A1 PLAG1 PPP1R1B PRLR RBP4 STAB1 TAS2R40 VPS13A
